Paper: PMC9424725
Gene lists read by software from the paper's tables and supplementary files (Rummagene). Names were converted to human gene symbols, whatever the organism studied; row order is not kept.

Column: fmolb-09-943384.nxml--Gene_name
Caption: qPCR assays were performed in triplicate. The gene primers for qPCR are listed in **Table 1**  Primers for RT-qPCR analysis targeting ephrin genesEFNA1EFNA2EFNA3EFNA4EFNA5EFNB1EFNB2EFNB3GAPDH
Genes (9): EFNA1, EFNA2, EFNA3, EFNA4, EFNA5, EFNB1, EFNB2, EFNB3, GAPDH
